Paper: PMC11780854
Source: Rummagene, which extracts columns of genes from supplementary tables. Genes are given as human symbols even where the study used another organism, and not in the table's order.

Column: lqaf001.nxml-Table_3-Gene_symbol
Genes (13): MT2A, TUBB6, H3C10, RPL28, FTH1, RPL29, RPL21, S100A4, TAGLN, H1-2, RPS13, FN1, BSG
